Paper: PMC9380350
Source: Rummagene, which extracts columns of genes from supplementary tables. Genes are given as human symbols even where the study used another organism, and not in the table's order.

Column: 13059_2022_Article_2723.nxml--TF-name
Caption: (296 TFs) and those for which we have reliable ChIP-seq data, which gives us **1**  Statistics of ChIP-seq data used to plot Figure 4c showing the number of overlapping peaksTCF3MAFKELK1NRF1RFX5NR2C2TBX21POU2F2SPI1RUNX3MAXETS1
Genes (12): ELK1 ETS1 MAFK MAX NR2C2 NRF1 POU2F2 RFX5 RUNX3 SPI1 TBX21 TCF3
